Paper: PMC11065241
Source: Rummagene, which extracts columns of genes from supplementary tables. Genes are given as human symbols even where the study used another organism, and not in the table's order.

Column: pone.0301464.s006.pdf-19-Unnamed_0
Genes (7): RPS28 RPS24 RPS25 RPS26 RPS27 RPS23 RPS29

Column: pone.0301464.s006.pdf-20-Unnamed_0
Genes (6): RPS21 RPS18 RPS17 RPS20 RPS16 RPS19

Column: pone.0301464.s006.pdf-27-Unnamed_0
Genes (5): RPS28 RPS26 RPS24 RPS27 RPS25
